Paper: PMC13544911
Source: Rummagene, which extracts columns of genes from supplementary tables. Genes are given as human symbols even where the study used another organism, and not in the table's order.

Column: elife-110251-supp1.docx-0-Sites; elife-110251-supp1.docx-1-Sites
Genes (18): RPS5, RPS28, RPS23, RPS20, RPS19, PSMD1, RPS17, RPS13, RPS24, RPS26, RPS21, RPS27, RPS15, RPS29, RPS25, FAU, RPS16, RPS18
